Paper: PMC11655973
Gene lists read by software from the paper's tables and supplementary files (Rummagene). Names were converted to human gene symbols, whatever the organism studied; row order is not kept.

Column: 41419_2024_7285_MOESM1_ESM.pdf-0-Gene
Genes (23): SYK, ARR3, POSTN, KRT19, COL1A2, COL1A1, GNGT2, CCN2, FBN1, TULP1, PDE6H, IMPG2, THBS1, PDC, PROM1, TGFBI, CCDC80, RAX2, RCVRN, CRB1, ACTG2, GAPDH, CRX

Column: 41419_2024_7285_MOESM1_ESM.pdf-1-Antibody
Genes (6): TFF1, FLT1, VIM, CD68, GFAP, SYP

Column: 41419_2024_7285_MOESM1_ESM.pdf-4-RB_tumor_marker_set
Genes (12): RAX2, PDC, GNGT2, IMPG2, PROM1, TULP1, RCVRN, CRB1, SYK, ARR3, PDE6H, CRX

Column: 41419_2024_7285_MOESM1_ESM.pdf-5-RB_stromal_marker_set
Genes (10): COL1A2, FBN1, COL1A1, CCDC80, CCN2, THBS1, POSTN, ACTG2, TGFBI, KRT19
